Gene lists read by software from the paper's tables and supplementary files (Rummagene). Names were converted to human gene symbols, whatever the organism studied; row order is not kept.

Genes (13): ANPEP, CD2, CD274, CD33, CD44, CD47, CD52, CXCR4, IL3RA, KIT, SIGLEC6, SMPD1, TNFRSF8
Column: ijms-24-15125.nxml--CD
Caption: most MC and most NSC, including AHN-related NSC, display CD33 in most SM patients (**Table 3**)  Cell surface target expression profiles of neoplastic mast cells and neoplastic stem cells in patients with advanced SMNeoplastic Mast CellsASMCD2CD13CD25CD30CD33CD44CD47CD52CD117CD123CD184CD274CD327

Paper: PMC10607143
